Gene lists read by software from the paper's tables and supplementary files (Rummagene). Names were converted to human gene symbols, whatever the organism studied; row order is not kept.

Genes (53): CDKAL1 KCNMA1 MAGI2 PTPRM DENND1A ATP8A2 KALRN RUNX1 PDE1C MCTP1 MDGA2 CDH13 TAFA2 CNTN5 KIRREL3 PSD3 ZBTB20 GPC6 RABGAP1L SEMA3A ANKS1B NAALADL2 PCDH15 ERC1 NEGR1 TRAPPC9 GRID2 SGCD DPYD KCNQ5 ERBB4 EXOC4 CSMD2 NBEA IMMP2L SPOCK1 GRIK2 IL1RAPL1 BCAS3 PRKD1 MAGI1 PARD3B LPP PDE4D ROBO2 RAD51B SEMA5A PRKG1 FOXP1 MACROD2 DIAPH2 WWOX SLC24A3
Column: supp_gr.177121.114_Table_S3A.xlsx-090-Unnamed_8
Caption: Supplemental Material

Genes (20): PRKG1 NEGR1 LARGE1 PTPRM DAB1 ERC1 RORA ANKS1B TMEM117 CDH13 PARD3B LRP1B DPYD MACROD2 FRMD4A WWOX DIAPH2 IMMP2L THSD4 MAGI2
Column: supp_gr.177121.114_Table_S3A.xlsx-HF1-Unnamed_8
Caption: Supplemental Material

Genes (283): HDAC9 FRMPD4 RGS7 NBEA LUZP2 PACRG NLGN1 KCNAB1 RELN SGCD ANK2 CTNNA3 LPP RALYL STPG2 NTM GPC5 DLGAP1 PPFIA2 TMEM117 DIAPH2 PTPRG SEMA5A FGF13 AFF3 RBMS3 LRP1B RIMS2 CALN1 TENM4 SORCS3 GALNTL6 EIF2B5 KHDRBS2 SPOCK1 RUNX1 TENM1 RBFOX3 UNC13C NCAM2 SYNE1 GRID1 NKAIN3 GLIS3 GPHN NKAIN2 TENM2 ST6GALNAC3 DLG2 PTPRN2 NALF1 MAGI1 SUPT3H ELMO1 ARHGAP6 LHFPL3 LAMA2 FAT3 EPHB1 POU6F2 PRKD1 SMYD3 OPCML HIVEP3 PARD3 ZNF804B RGS6 EYS SDK1 CADPS2 CHRM3 EXOC4 CFAP299 HS6ST3 CCDC178 CREB5 SGCZ IL1RAPL1 CSMD3 PLCB1 SORCS2 EXOC6B FAF1 CDK14 MYO16 PRKCA ANK3 LSAMP GRM7 UPK3B CTNND2 CSMD1 KSR2 DPYD ASTN2 ADARB2 MACROD2 FGF14 SBF2 MAST4 HPSE2 DAB1 TAFA2 KAZN TRAPPC9 DCDC1 GRM8 PHACTR1 FARS2 BANK1 UNC5D NFIA SUMF1 RASGEF1B NPAS3 INPP4B RABGAP1L PRKCE CPNE4 CAMTA1 KIRREL3 ZBTB20 GALNT13 ADGRV1 SNTG1 IL1RAPL2 KCNMA1 ALDH1A2 MCTP1 DPP6 NAALADL2 SHANK2 CDH13 WWOX UTRN AGAP1 CDH4 CPQ EPHA6 NAV2 FSTL5 SPOCK3 SYN3 PCDH9 CA10 LRRC4C PCDH15 AVL9 DNM3 GPC6 NCKAP5 DGKB MALRD1 AFF2 SH3RF3 CDH18 TBC1D5 GRIK2 DOCK3 DENND1A SLC9A9 CNTN5 FOXP1 VPS13B FIP1L1 TAFA1 KIAA1217 PTPRM TSHZ2 EGLN3 GABRG3 SLC8A1 ERC1 ATP8A2 AGBL1 ATRNL1 TTC28 PLXNA4 FHIT SYT1 TRHDE FOXP2 CADM2 MGAT4C NEGR1 PSD3 CNTNAP5 TSPAN7 SOX6 CACNA1C ZNF407 FRMD4A MAPK10 PDE4D PDE1C THSD4 PARD3B AKAP6 STK3 ADK DMD ADGRL2 CDKAL1 SPAG16 LARGE1 PRKN STXBP5L ANKS1B LRBA ZNF385D SLC24A3 AGBL4 PDE10A ROBO2 NELL1 RAD51B USH2A ULK4 SUGCT LINGO2 CNTNAP2 BCAS3 SLIT3 FBXL17 ARHGAP15 RIMS1 IQCJ-SCHIP1 FGF12 PTPRK LRRC7 PDE4B RYR2 TMEM132D GMDS DPP10 NRG1 DSCAM CSMD2 SLC4A10 MYT1L LRMDA RORA ADGRL3 KALRN KCNMB2 SNX29 NRXN3 ENOX1 SEMA6D SCAPER KCNIP4 CCDC171 PTPRT MECOM CACNA2D3 DCC AUTS2 KCNQ5 ALK GRM5 ERC2 ROBO1 CEP112 IMMP2L MAGI2 PTPRD WDPCP ASIC2 DNAH14 TRPM3 CLSTN2 PRKG1 NRG3 CNBD1 SEMA3A TENM3 THSD7B KIF26B DOCK1 CTNNA2 ARHGAP24 ERBB4 RYR3
Column: supp_gr.177121.114_Table_S3D.xlsx-090-Unnamed_10
Caption: Supplemental Material

Genes (285): GRID1 PCDH9 SEMA3A CPQ FRMPD4 RBMS3 KCNMA1 CADPS2 AFF2 SYN3 BCAS3 PACRG TENM3 SLIT3 ASTN2 CSMD2 CDK14 CADM2 ARHGAP6 CACNA2D3 CCDC178 BANK1 SNX29 SLC9A9 NALF1 LSAMP NRG1 IQCJ-SCHIP1 GRM7 CACNA1C RORA CALN1 NCAM2 MYO16 NEGR1 MYT1L GPC6 ELMO1 SUGCT AKAP6 NAALADL2 HPSE2 CEP112 PDE10A RGS6 UNC5D FRMD4A FOXP2 SCAPER DOCK3 WDPCP GALNT13 ARHGAP24 SLC4A10 CDKAL1 DGKB TAFA2 MAPK10 EIF2B5 RUNX1 THSD4 USH2A CSMD3 PCDH15 SNTG1 SMYD3 PDE4D TBC1D5 ZBTB20 NKAIN2 ENOX1 HS6ST3 MACROD2 DMD GLIS3 MALRD1 CNTNAP2 GRM8 LAMA2 RYR3 NRXN3 RASGEF1B ST6GALNAC3 ROBO2 FGF12 ERC1 NFIA CSMD1 RELN SHANK2 MGAT4C SYT1 GPHN ADGRV1 NPAS3 EXOC6B POU6F2 FAT3 STK3 PLCB1 ZNF407 CDH4 MAST4 ESRRG RBFOX3 OPCML AGBL4 FIP1L1 KHDRBS2 PDE1C ARHGAP15 LRRC7 ERC2 DIAPH2 PTPRT ADGRL2 GALNTL6 TSPAN7 RIMS2 SPAG16 SGCD ATP8A2 PRKN TSHZ2 NBEA PTPRD AFF3 ULK4 CFAP299 IMMP2L SGCZ DNM3 PLXNA4 DPYD ANKS1B FGF14 CCDC171 ADGRL3 EGLN3 CHRM3 CLSTN2 KIRREL3 GALNT17 SOX6 CAMTA1 PRKCE CNTNAP5 SORCS1 WWOX SPOCK3 CREB5 EYS PHACTR1 NTM PTPRM DPP6 ANK3 KAZN GPC5 MECOM UTRN DLG2 TENM1 UNC13C TENM4 STXBP5L ATRNL1 TTC28 LPP TAFA1 LRBA DPP10 LRRC4C ADARB2 RIMS1 PTPRK THSD7B DCDC1 FOXP1 KIF26B PTPRN2 SUMF1 RALYL RABGAP1L RAD51B NCKAP5 DSCAM FBXL17 IL1RAPL2 CTNNA3 HDAC9 DNAH14 SPOCK1 NKAIN3 KCNIP4 ALDH1A2 SDK1 EPHB1 SEMA5A SBF2 SH3RF3 ZNF804B NAV2 MCTP1 FHIT IL1RAPL1 FGF13 TMEM132D KCNMB2 DAB1 FAF1 TRPM3 FSTL5 ERBB4 PRKCA PRKG1 GRM5 PSD3 AGAP1 TENM2 TRAPPC9 INPP4B EPHA6 LINGO2 DLGAP1 ZNF385D CA10 KCNQ5 EXOC4 GRIK2 CNTN5 PARD3 CNBD1 ALK NLGN1 VPS13B SEMA6D ADK MAGI1 KCNAB1 PRKD1 SORCS2 CPNE4 PTPRG RGS7 LARGE1 SLC8A1 DOCK1 UPK3B NELL1 DCC ANK2 PPFIA2 LRP1B KSR2 CTNNA2 ASIC2 HIVEP3 SLC24A3 SUPT3H SYNE1 LHFPL3 MAGI2 ROBO1 STPG2 KALRN TMEM117 LUZP2 PARD3B DENND1A GMDS PDE4B KIAA1217 FARS2 CDH18 NRG3 CDH13 AVL9 LRMDA SORCS3 AGBL1 RYR2 TRHDE CTNND2 GABRG3
Column: supp_gr.177121.114_Table_S3D.xlsx-HF1-Unnamed_10
Caption: Supplemental Material

Paper: PMC4315293
